Paper: PMC9939654
Gene lists read by software from the paper's tables and supplementary files (Rummagene). Names were converted to human gene symbols, whatever the organism studied; row order is not kept.

Column: Table3.XLSX-meat_quality-Unnamed_13
Caption: Click here for additional data file
Genes (26): ABCA4, ABCG1, ANKRD6, ATPAF1, AZGP1, CDYL2, CFAP77, CHL1, EFCAB14, FA2H, FGD4, GRM8, HCAR1, LARGE1, MACROD2, MED27, PDZRN4, PIP4K2A, RHCE, RRM2, SIL1, SLC1A2, TEX38, TMEM50A, TTF1, UPF2
